Paper: PMC13563690
Source: Rummagene, which extracts columns of genes from supplementary tables. Genes are given as human symbols even where the study used another organism, and not in the table's order.

Column: ALZ-22-e71789-s003.xlsx-Combined_Lipid_Groups-Candidate_Genes_IPA
Genes (183): PACSIN2, MB, CAV1, HSPA8, PSD, CXCL11, STAB2, AGPAT3, PITPNA, MARCKS, FABP5, GC, PRTN3, CALD1, VAMP2, ENPP6, SERPINB2, PTEN, CALR, PLA2G4A, OLR1, CD36, APOB, LCLAT1, PRKD1, LRP1, PLA2G2A, APOH, ANXA5, SCARB1, HADH, MBP, PROCR, AKAP12, CXCL3, SYTL4, CD320, CD1C, TREML2, WHRN, HMGB1, PLCD1, ACADL, DGAT2L6, F10, MGLL, FABP6, PISD, VPS13D, LIPE, NHERF2, F8, TIRAP, PRKCA, AGTR1, HAVCR1, EDIL3, F2, MPO, BAD, PLA2G15, ANXA3, TAFAZZIN, CD300LF, SDC4, PROC, FFAR4, ACOX1, ANXA13, PLD1, SGIP1, SYTL2, CDKN2A, F5, VTN, FABP1, ECHS1, AKAP5, GAP43, LPL, PLPPR5, SH3PXD2B, CRP, DNM1, CYB5A, TP73, SNCA, SCP2, TIMD4, PRNP, CD1D, DGAT2, AQP5, PROS1, FABP3, ANXA2, PLB1, PDZD11, SYTL1, RS1, PPARA, RPS6KB1, CXCL9, MFN2, SYT1, FABP2, ANXA1, MFGE8, SNX27, APOC3, LIPA, F9, CASP8, PTDSS1, RPE65, ALB, SLC6A6, CAVIN1, NPC1, CETP, PPARD, FABP7, LPA, PLA1A, FABP4, CD14, PTDSS2, SGMS1, GAS6, AFP, CC2D1A, AGER, CAVIN2, VCL, MMRN1, RXRA, DBH, SNTG1, GSDMD, CCL11, LCAT, NT5E, SLC9A1, APOA1, HNF4G, CDC42, PTPN6, TFPI, PLEKHB2, PHOSPHO1, GRK5, ACTN1, GRK2, CIDEC, PNPLA5, PLIN2, PNPLA4, MPDZ, CNKSR3, HNF4A, JMJD6, PLA2G6, PATE4, CAVIN3, BAIAP2, PLD2, ABCB4, PLA2R1, MX1, ACOX2, PTPN9, IL16, ANXA4, UCP1, APCS, MTMR6, GHRL, ADIPOQ, APOE, PACSIN1, PEMT, PLA2G4C, PPARG
